Gene lists read by software from the paper's tables and supplementary files (Rummagene). Names were converted to human gene symbols, whatever the organism studied; row order is not kept.

Genes (220): ADA2, ADAP2, ADRA1D, AIF1, ALDOC, ALOX5, ALOX5AP, AOAH, APLNR, APOC1, APOC2, APOE, ARHGAP30, ARHGAP4, ARHGAP9, ARHGDIB, BIN2, BNIP3, BST2, C1QA, C1QB, C1QC, C1orf162, C3, C3AR1, C5AR1, CARD16, CASP1, CCL14, CCL18, CCL2, CCL4, CCL5, CCL8, CD14, CD163, CD2, CD209, CD37, CD3D, CD3E, CD48, CD52, CD53, CD7, CD74, CD8A, CKMT2, CLDN5, CLEC3B, CLEC7A, CORO1A, CPE, CSF1R, CSF3R, CTSS, CXCL10, CXCL11, CXCL12, CXCL9, CYBB, CYTH4, DEF6, DOCK2, DOK2, EBI3, ENHO, F13A1, FAM162A, FCER1G, FCGR1A, FCGR2A, FCGR2B, FCGR2C, FCGR3A, FCN1, FERMT3, FGD2, FGFBP2, FGL2, FOLR2, FPR1, FPR3, FYB1, GAS6, GBP1, GBP4, GGTA1, GIMAP1, GIMAP4, GIMAP5, GIMAP7, GJA4, GJA5, GNLY, GPR34, GPSM3, GZMA, GZMH, HBA1, HBA2, HCK, HCST, HLA-DMA, HLA-DMB, HLA-DOA, HLA-DPA1, HLA-DPB1, HLA-DQA1, HLA-DQA2, HLA-DQB1, HLA-DQB2, HLA-DRA, HLA-DRB1, HLA-DRB5, IFI27, IFI30, IGLL5, IGSF21, IL10RA, IL2RG, IL32, INPP5D, IRF5, IRF8, ITGAL, ITGAM, ITGB2, ITM2A, JCHAIN, LAG3, LAIR1, LAPTM5, LCK, LCP1, LCP2, LGALS9, LILRB1, LILRB2, LILRB4, LILRB5, LOC102723407, LRRC25, LST1, LTB, LTC4S, LY86, LYZ, MNDA, MPEG1, MS4A4A, MS4A6A, MS4A7, MSR1, MX1, MYO1F, MZB1, NCF1, NCF4, NKG7, P2RY6, P4HA1, PCED1B, PDK1, PILRA, PLAAT4, PLEK, POU2F2, PRF1, PRND, PRSS35, PSMB9, PTAFR, PTPN6, PTPRC, PTPRCAP, PYCARD, RAMP3, RNASE1, RNASE6, S100A8, S100A9, SAMSN1, SAP25, SASH3, SECTM1, SELL, SERPINA1, SIGLEC1, SLAMF8, SLC15A3, SLC2A1, SLCO2A1, SLCO2B1, SNX20, SPI1, SRGN, STAB1, TBC1D10C, TGM2, TIPE2, TLR4, TMC8, TMEM150B, TMEM176A, TMEM176B, TNFRSF1B, TNFSF10, TNFSF13B, TREM2, TRPM2, TRPV2, TYMP, TYROBP, UCP2, VAMP8, VAV1, VMO1, VSIG4, WAS
Column: mmc1.xlsx-Sheet3-Supplementary_table_1_The_clinical_data_of_Target_and_GSE21257_datasets

Paper: PMC11732464
